Source: Rummagene, which extracts columns of genes from supplementary tables. Genes are given as human symbols even where the study used another organism, and not in the table's order.

Genes (308): ACAT1, ACKR4, ADAM15, ADAM9, AHCYL2, AKIRIN2, ALOX12, ALX3, ANLN, APBB1IP, APOD, AQP1, ARHGEF16, ASAH1, ASGR1, ATAT1, ATP2A2, ATP8A2, ATRX, AUNIP, AURKB, AZGP1, BANK1, BCL6, BDNF, BECN1, BMP4, BMP7, BRCA2, BUB3, BUD31, C1QTNF12, CACNA1B, CACNA1D, CAV3, CCL22, CCL3, CCNB1, CD5, CDC20, CDC42EP4, CECR2, CHD5, CHIA, CHRNA9, CLDN18, CLEC6A, CNTNAP2, CRACR2A, CRTC1, CTAGE9, CTU1, CUL9, CUX2, CXCL10, CXCL16, DCUN1D4, DERL3, DISP3, DNAAF19, DRG1, EGLN1, EIF3D, EIF4ENIF1, EPB41L5, ERAP1, F11R, FA2H, FADD, FAF2, FBXL17, FGFR3, FGFRL1, FLT3, FMN2, FMR1, FOS, FOXP1, FSD1, FURIN, FZD3, FZD8, G3BP2, GABRG2, GAPDH, GEMIN2, GFRA2, GML, GNPAT, GP1BA, GPER1, GPHRA, GPHRB, GPR149, GRID2, GSK3B, H1-2, HAND2, HDAC2, HES1, HEYL, HKDC1, HLA-DPA1, HMGB2, HNRNPA2B1, HOMER3, HPCA, HSF4, IDH1, IFNG, IFT140, IGF1R, IHH, IKBKE, IL10, IL11, IL17RB, IL1A, IL33R, IL5RA, INHBA, INKA1, IPO5, ITGA2, ITGAM, ITGB5, JARID2, KANK1, KCNE2, KCNE5, KGD4, KRAS, KRTAP20-2, LARS1, LGMN, LINGO1, LPIN1, LRP1, LRP5, LRRC8E, MAOB, MAP1B, MAP2K5, MAP6D1, MAPK8, MARK4, MBP, MCL1, ME2, MGAT3, MIF, MKI67, MLLT6, MME, MOGAT2, MPC2, MRTFA, MT1F, MTCH1, MTMR2, MYH10, MYLK2, MYOZ1, MYOZ2, NAPRT, NCR3, NDC1, NDFIP2, NECAB1, NECAP2, NNT, NOG, NPHP4, NPY, NR2F2, NR4A3, NR5A2, NRG1, NUP85, OPA1, OPHN1, OR13H1, OR2T27, OSTN, OVOL2, OXT, OXTR, PAF1, PAPLN, PCDH12, PDE4B, PDGFB, PDGFRA, PICALM, PIK3CA, PKIA, PLOD2, PLSCR1, PML, PMP22, POLR2A, POLR2C, POLR2H, PPARG, PPFIA4, PPP1R9A, PPP2R3C, PPP3CB, PPP3CC, PRDX2, PRKACG, PRKAR1A, PRKAR2B, PRLR, PRMT2, PRMT9, PRNP, PROK2, PROX1, PRPSAP1, PSMB7, PTCD2, PTEN, PTGER1, PTGER4, PUM2, RAB11B, RAB26, RAB4B, RAC1, RAD17, RAI14, RALB, RHBDF2, RHOG, RHOT1, RNF11, ROCK2, RPA2, RPL38, RPS19, RSAD2, RYK, S100A7, SASH1, SATB2, SELENOT, SEMA6A, SEPHS1, SERPINA9, SESN2, SGIP1, SGPL1, SIT1, SLC1A4, SLC22A5, SLC3A2, SLC8A2, SMAD5, SMPDL3B, SNAI1, SNAI2, SNRPA1, SNX33, SNX9, SOX9, SPTAN1, SRC, STARD13, STAT3, STAT6, STK24, STX11, SULT1B1, SYK, SYT1, TAF4B, TBC1D13, TBC1D9, TCP1, THTPA, TLR2, TM9SF4, TMEM38A, TMOD1, TMPRSS4, TNFAIP1, TNFSF13, TNIP2, TNNT2, TNP1, TOGARAM1, TP63, TRIO, TRPS1, UBAC2, UBE2I, UBXN1, UQCC3, USF2, VAV2, VPS28, WDR43, WNT1, WWTR1, ZFAND1, ZIC3, ZSWIM4
Column: bt-30-1-98-supple2.xlsx-GO_BP-Unnamed_434

Genes (301): ABL1, ACKR4, ACSS1, ADAM17, ADGRB3, AGO1, ALK, ANKRD53, AP1AR, APEX1, APOBEC1, APOD, ARHGEF9, ARNT, ASCL1, ASGR2, ATP2A3, ATP5F1A, AURKB, AZGP1, BBS4, BBS7, BECN1, BIRC2, BMP10, BMP7, BPI, BTRC, C1QA, C1QB, C2CD5, CA14, CA2, CACNA1E, CACNA2D1, CACNA2D2, CCDC40, CCL23, CCL5, CD28, CD6, CDH1, CDY1, CELF4, CEP76, CLASP2, CNOT6, COQ10A, CORO1C, CTAGE1, DDRGK1, DDX21, DDX41, DENND4B, DKK3, DLG5, DTNBP1, EHD4, EIF3H, EIF5A2, ELOVL4, EPGN, ERRFI1, EZR, FAS, FBXL19, FERMT1, FGFR2, FHOD3, FLNA, FLT1, FMR1, FXN, FXYD2, FZD9, GABRG3, GAS6, GCLM, GDF6, GFRA3, GHRL, GIGYF2, GJC3, GLS2, GNAI1, GP1BB, GPAM, GPR173, GRN, GSN, H1-3, H2AC25, HERC4, HES2, HES3, HES5, HGF, HINFP, HLA-DPB1, HMGB3, HNRNPD, HOMER2, HPN, HSD3B7, HSP90AA1, HSPA2, HSPA5, HYPK, ICAM1, IFI27, IFNGR1, IGFBP5, IL10, IL12A, IL1B, IL20RA, IL20RB, IL6, INAVA, INHBB, INPP5E, IREB2, ISLR2, ITGA3, ITGAV, ITGB1BP1, ITGB8, ITIH6, JUN, KCNK5, KCNQ5, KLF4, KRIT1, KRT1, KRTAP21-1, LARS2, LEF1, LLPH, LMBR1L, LRP2, LRRC14, LRRC7, MAFK, MAP2, MAP3K9, MAPK8IP3, MBIP, MDK, MDM2, MECP2, MGAT5, MICALL2, MIF, MISO1, MMD, MMP8, MOV10, MT1G, MYLK, NBR1, NCSTN, NDUFA13, NDUFAF5, NF2, NIT2, NUP214, ONECUT2, OR10A3, OR2A4, OR2S2, OR2T35, OR6N2, ORAI1, OSTN, OTUB1, OXCT1, OXTR, P2RX1, PASK, PCLO, PCSK6, PDCD1, PDGFRA, PDHA1, PHB1, PHOX2B, PIK3CB, PIK3CD, PIPOX, PLA2G7, PLP1, PMPCA, PNKD, POLR2B, POLR2D, POLR2I, POU2F2, PPARG, PPBP, PPFIA2, PPP1R16B, PPP3CA, PPP3R1, PRKAR1B, PRKCA, PRKX, PRNP, PRP4K, PRPSAP2, PSEN1, PSMF1, PTCH2, PTGER2, PTGFR, RAB11A, RAB13, RAB24, RAB33B, RAD21, RAET1G, RALA, RANBP2, RHOA, RHOF, RHOG, RIPK2, RNF185, RNF20, ROCK1, RP1, RPA3, RPL14, RPL39, RPS20, RTF1, RYR2, S100A8, S100B, SASH1, SEMA3G, SFRP1, SGMS1, SHANK3, SIX4, SLC1A5, SLC4A5, SLC5A2, SLC6A4, SLC8A1, SLC8B1, SLF2, SLTM, SLX1B, SMAD7, SMPD1, SMPDL3B, SNAP25, SNRPB, SNW1, SNX6, SOS1, SOX11, SPG11, SPOCK3, SRD5A1, SST, STIM1, SVIP, SYT4, TAB3, TARBP2, TBC1D30, TCAP, TEK, TERF1, TFPI, TLE6, TMEM255A, TMEM79, TMT1A, TNFAIP3, TNFRSF14, TNFRSF18, TNFRSF21, TNFSF9, TOP2A, TP53, TRABD2B, TRIM2, TRPM8, TSC2, TULP3, USP21, USP46, USP6, UTP4, UVRAG, VCAM1, YRDC, YWHAE, ZEB2
Column: bt-30-1-98-supple2.xlsx-GO_BP-Unnamed_435

Genes (303): AAMDC, AATF, ABCA4, ABCC6, ABHD17B, ACP5, ACTA2, ADGRA2, AIMP1, AKAP6, AKIRIN2, AKR1C3, APOC3, APOO, APP, AQP2, ARFGAP1, ARHGAP44, ARL6IP1, ARMC8, ARRB1, ARRB2, ASAH1, ASAH2, ATAT1, ATP2A1, ATXN1, BAIAP2L2, BCAS3, BIRC3, BMP6, BMPR1B, BSG, C1QTNF12, C2CD2L, CA9, CACNB1, CASP8, CAV1, CBY1, CCL19, CCL24, CCND2, CD19, CD244, CD2AP, CD44, CD80, CD84, CDC23, CELF4, CEP72, CEP97, CHMP1A, CHTOP, CLASP1, COA6, COQ10B, CPSF7, CTPS2, CXXC1, CYFIP2, DGAT2, DLG5, DMRT3, DOCK9, DRC4, DSTYK, EDEM2, EIF2AK4, EIF4G3, ERI1, FGFR4, FLT3LG, FMN2, FOXO4, GABRP, GLA, GMFB, GOLGA2, GP5, GPC3, GPR35, H1-4, HAMP, HES1, HLA-DQA1, HMOX1, HNRNPK, HPGDS, HRC, HSD3B7, HSP90AA1, HSP90AB1, HYAL3, IFIT1, IFNGR2, IFRD1, IFT57, IGBP1, IL12B, IL1A, IL1RN, IL20RB, IL23A, IL36R, IL6R, INHBC, IQGAP1, IRF8, IRS2, ITGA5, ITGAV, ITGAX, ITPKC, JADE1, JAK1, JUNB, KDM4D, KIN, KLF4, KRTAP21-2, L3MBTL1, LAMA5, LARP4B, LCK, LGMN, LHX3, LMF1, LONP1, LPAR3, LPIN1, LTA4H, LTV1, MAFB, MAGEL2, MAP3K10, MAP6, MB, MCTP1, MDM2, MDM4, MECP2, MED1, MFHAS1, MGST2, MME, MMP12, MRC1, MRGPRX1, MSH6, MT1H, MTA1, MTA3, MTOR, MUC13, MYO1E, NABP2, NANOS2, NAPRT, NECTIN2, NEDD4L, NEMF, NR5A1, NUDT15, NYAP2, OGT, OPRK1, OR10D3, OR2S2, OR4A47, OR6K2, P2RX1, P2RY1, PAF1, PAFAH1B1, PAM16, PAX8, PDE4D, PDE6B, PDGFRA, PDGFRB, PDHA2, PGM5, PHOX2B, PIDD1, PIK3CG, PIK3R5, PLTP, PLXNA3, POGZ, POLR2A, POLR2C, POLR2E, PPFIA1, PPP1R3E, PPP3CB, PRDM11, PRKAA1, PRKAR2A, PRKCB, PRMT8, PRNP, PRR5L, PSMC2, PTGER3, PTGIR, PTTG1, PUM1, PXK, PYGO1, RAC1, RAD51, RAP1A, RASAL1, RB1CC1, REEP6, RELN, RGN, RHBDD3, RIPK2, RNASEH2B, RND2, RNF207, RPL24, RPL41, RPS21, RPS3, RPS6KB1, RRS1, RTF1, S100A9, SALL1, SEMA6A, SERPINE2, SFRP2, SHC2, SHLD2, SHTN1, SIN3A, SIRT5, SKP1, SLC11A2, SLC1A6, SLC25A23, SLC5A3, SLC7A11, SLC8A3, SLC9A1, SMAD1, SMO, SMPDL3B, SNCA, SNRPB2, SNTA1, SNX13, SOX4, SP3, SPIRE1, SRF, SRP14, SSTR3, STK39, STRIP1, TARBP2, TAS2R38, TAS2R42, TBP, TCF4, TENM2, TERF2IP, TERT, TFPI2, TGFA, TGFB1, THEMIS, TICAM2, TNF, TNFRSF14, TOLLIP, TP53BP1, TPSAB1, TPT1, TRAF7, TRIM39, TUB, TWIST1, UBASH3B, UBE2K, UBE2S, ULBP3, USP22, UTP25, VAV1, VDR, VEGFA, WAS, WFDC8, WNT4, YTHDF2, YWHAG, ZDHHC17, ZDHHC3
Column: bt-30-1-98-supple2.xlsx-GO_BP-Unnamed_436

Genes (307): AAAS, ABCC8, ABHD1, ABL1, ABL2, ACTA1, ACVR1, ADIPOQ, AIP, ALKBH1, AMIGO1, APCS, APLN, APOA1, ASGR1, ATP2B1, ATP6V1H, AURKB, AXL, BBS1, BBS2, BCAS3, BCO1, BDH2, BDKRB2, BMP7, BPIFB1, BRSK1, BTG2, BTRC, C3, CALM1, CARMIL1, CAV1, CAV3, CBFB, CCDC39, CCL21, CCL25, CCND1, CD22, CD36, CD46, CD7, CD86, CDK5R1, CEP192, CFAP410, CHMP4C, CHPT1, CHST7, CLASP1, CLIP1, CPNE5, CTDNEP1, CUBN, DAZ3, DDAH1, DHRS11, DNAJB2, DPH5, DSTYK, DYNC2I1, EFL1, EPB41L4B, FASLG, FBXO7, FBXW7, FCHO1, FGG, FLT3, FN1, FNIP1, FOXL2, FTO, FUZ, GABRR1, GALR1, GDF2, GHRL, GNAI1, GP9, GPD1L, GPR52, GRXCR1, GTF2H2, H1-5, HACD3, HECW2, HLA-DQA2, HMGB1, HNRNPU, HPS6, HSBP1, HSP90AB1, HSPA2, HTRA2, IFNB1, IFNW1, IFT56, IGF1, IL10, IL12B, IL13, IL1B, IL2, IL20RB, IL6ST, ILK, INS, IQSEC1, ITGB1, ITGB2, ITPR1, ITPR2, JMJD6, JPH3, JUN, JUP, KANK2, KAT2B, KIF1A, KNDC1, KRTAP22-1, LAMTOR4, LARS2, LCP1, LDLRAP1, LEP, LILRA5, LIN7C, LRRC52, LTC4S, LUZP1, LXN, MAD2L1, MAFB, MAIP1, MAOB, MAP3K11, MAPK8IP2, MAPK8IP3, MAPT, MATR3, MCPH1, MED1, MED12, MEF2C, MEFV, MEN1, METTL3, MGST3, MMP8, MNAT1, MSR1, MT1M, NDEL1, NEDD4L, NGEF, NLGN3, NLRX1, NOTCH1, NPPA, NRG1, NRP2, NUCLEOLIN, NUP133, ODAM, OPN1MW, OPRL1, OR1C1, OR2T7, OR4C45, P2RX3, P2RY1, PASK, PDCD11, PDE6B, PDGFD, PDGFRA, PEBP1, PGAP2, PHF8, PHLPP1, PIK3C3, PIK3R2, PINK1, PIP4P1, PKD2, POLE4, POLR2B, POLR2D, POLR2F, POLR2J, PPARA, PPP1R14D, PPT2, PRKAR1A, PRKAR2B, PRKCD, PROK1, PRSS8, PRXL2A, PSEN1, PSMA1, PSMC3, RAB13, RAB26, RABEP1, RAC2, RARA, RB1, RC3H2, RGCC, RHOF, RIPK1, RIPK2, RLIM, RND2, RPL26, RPL36A, RPS23, RTP2, S100A12, S100A14, SAMHD1, SART1, SCAI, SCN1A, SDC1, SEC16A, SERPINE1, SESN1, SFN, SGK3, SIRT4, SLC1A7, SLC25A1, SLC2A1, SLC34A1, SLC39A7, SLC43A1, SLC9A1, SLIT1, SLIT2, SLX9, SMAD1, SMAD2, SNAI1, SND1, SNRPC, SNX4, SORL1, SOX9, SP5, SPATA31A7, SPHK2, SPIRE1, SPOPL, SRSF1, STAP1, STAR, STK10, STK3, STK39, STXBP4, SYBU, SYT11, SYT15, SYT17, TBXA2R, TCF3, TCP11, TFAP2E, TFDP1, TFIP11, TGFB1, TGFB1I1, TLR9, TNRC6A, TP73, TRIM34, TRIM46, TRIM67, TSC1, TSKU, TSPOAP1, TUBB2B, TULP1, TWF1, TYMS, UBASH3B, UBE2J1, UBXN1, UBXN11, VAV2, VEGFB, VGF, VPS4A, WIPF1, WLS, ZBTB7A, ZC3H14, ZMYND8, ZNF451, ZNF639, ZSWIM5
Column: bt-30-1-98-supple2.xlsx-GO_BP-Unnamed_437

Genes (298): ACIN1, ACVR2B, AGPAT3, ALKBH4, ALOX12B, ALS2, ANGPTL3, ANKRD53, ANXA1, AOC1, APBB1, APBB1IP, APOE, APPL2, AQP1, ARHGEF1, ARHGEF12, ARPC5L, ARRB2, ATAD5, ATP2A2, ATP2B2, ATP6V1H, BBS4, BMPR2, BSX, BUB3, CACNA2D4, CAD, CALB1, CALM1, CALR, CARD11, CASK, CBR4, CCL20, CCND3, CD14, CD28, CD8A, CDH1, CDK12, CDK5RAP2, CEP192, CHID1, CHRNA10, CXCL6, CYP4F2, DAZ2, DDR1, DEK, DHX33, DLL4, DNAJA1, DNAJB9, DNALI1, DUOX1, EHD4, FADD, FAHD1, FASLG, FBXO7, FGR, FLT1, FLT3LG, FLT4, FMN1, FN1, FUT8, FYN, GABRR2, GALR1, GATA2, GBF1, GGA3, GIGYF2, GOLGA2, GP1BA, GPC3, GPM6B, GREM1, GSKIP, GTF2H4, GTPBP4, H3C15, HIPK2, HLA-DQB1, HMGCR, HPX, HSD17B8, HSF1, HTR2A, HYDIN, ICAM1, ID4, IFNG, IGFBPL1, IL12B, IL15, IL20, IL23A, IL4R, IL7, INAVA, INCENP, INSR, ITPR2, IYD, JAG2, JAK3, JHY, JUN, JUNB, KATNBL1, KCNE4, KDM5A, KRT38, LAG3, LAMP3, LARP4B, LAT2, LDB1, LEP, LEPR, LGALS1, LRRC24, LYN, MACIR, MAP3K21, MARK1, MBD5, MFN2, MIA3, MIF, MLC1, MLLT1, MLYCD, MMP12, MMP9, MPC2, MRE11, MSN, MT1X, MTA2, MUL1, MYH9, MYOCD, MYOZ1, NDEL1, NDP, NLRP2, NLRP2B, NPHP1, NPHP4, NR1H4, NRP1, NSMF, NUP205, OPRM1, OR12D2, OR1A2, OR2L5, OR56A5, OR5H14, P2RX4, PAEP, PCSK5, PDCD4, PDE5A, PDGFRB, PDHB, PDK2, PDXP, PEBP1, PER2, PEX11G, PIDD1, PIP4K2A, PIP4K2C, PLA2G6, PLG, POLR2C, POLR2E, POLR2G, POLR2K, PPARD, PPM1F, PPP1R9A, PPP2R3B, PRB3, PREX1, PRKAG3, PRKCD, PRKCE, PRKD1, PRPF18, PRPF4, PRSS2, PSEN1, PSMA2, PSMD6, PTGER4, PTH, PTK2, RAB3GAP2, RAB8A, RAB8B, RALA, RAPGEF2, RARA, RARG, RASIP1, RBBP4, RET, RGS9, RHOBTB2, RIGI, RNFT1, RPLP0, RPS24, RPS6KB1, RPTOR, RTN4IP1, RYR1, S100A10, SASH3, SCGB2A1, SCN9A, SEMA4G, SEMA5B, SERPINA5, SGPP1, SGSM3, SH3BP1, SIN3A, SIRT1, SIRT3, SKP2, SLC22A13, SLC2A1, SLC2A2, SLIT3, SLN, SMAD1, SMAD4, SMARCAD1, SMC5, SNAI2, SNRPD1, SOX11, SPINK1, SPINT1, SPOCD1, SQSTM1, SSH2, STAM, STAT1, STK39, STK4, STX4, SUN1, SURF1, SVIP, SYNJ2BP, SYT1, TBC1D8B, TBX20, TES, TESK1, TFDP2, TGFB2, THRA, TK1, TNFRSF8, TNIP3, TNN, TP53INP1, TPBG, TRAF2, TRAPPC1, TREM2, TRPV1, TSC2, TULP3, TYROBP, UBR5, UBTFL1, USP14, USP21, VCX3B, VEGFC, VPS35, VPS35L, WAS, XCL1, ZC3H12A, ZC3H12D, ZEB1
Column: bt-30-1-98-supple2.xlsx-GO_BP-Unnamed_438

Genes (301): ABCC11, ACER3, ACP4, ACTN2, AGGF1, AGPAT4, AGTRAP, AHI1, AIM2, ALDH6A1, ALMS1, ALPK1, AMPD3, ANKLE2, APC, APOD, AQP2, ARHGAP28, ARHGAP35, ARHGAP40, ARHGEF7, ARHGEF9, ARRB2, ASCL1, ASNS, ATP2A3, ATP2B3, ATP5IF1, ATP6V0D2, ATP6V1D, AURKB, BAMBI, BBS4, BECN1, BICC1, BIN3, BMPR2, BRCC3, BRWD1, CALB2, CALCR, CASS4, CAV3, CCL11, CCL28, CCL3, CCNE1, CD36, CD80, CD8B, CDC123, CDH1, CDK5RAP2, CEP290, CKAP2, CLEC5A, CRTC1, CX3CL1, CXCL11, CXCL6, CXCR1, CYP4F12, CYP4F2, CYRIB, DENR, DNAAF11, DOCK10, DOCK7, DTNBP1, ENPP3, ENY2, ERMN, FLT3, FOXE3, FYN, FZD2, GALNS, GAPDH, GAS2, GATA3, GCLC, GLI2, GON4L, GPM6B, GPR3, GPR55, GPRASP3, GRHL2, GRK4, H1-6, HARS2, HCN1, HDAC7, HLA-DQB2, HMGN3, HPX, HRAS, HSF4, HSPA5, HTR2B, HTRA2, HUS1, ID1, IFNL1, IGF1R, IL18, IL6, IL7R, IMPG1, INHA, INPP5K, INSRR, ISLR2, ITPR3, JMJD6, JUNB, JUP, KIF14, KNL1, KRT37, KRT79, L3MBTL3, LAMA5, LAMP1, LGALS3, LGALS9, LHX1, LPAR3, LRRC10, LRRC32, MAS1, MCAT, MCF2, MEF2C, MET, MKKS, MLYCD, MNAT1, MNDA, MPC2, MRPS22, MT2A, MTMR3, MUC13, MUC19, MYB, MYO1E, NADK, NANOS1, NDUFS6, NEUROG3, NMT2, NPHS1, NPTN, NSMF, NTN4, NUP205, OBSL1, ODAD2, ODAM, OR12D1, OR2F1, OR2G3, OR5H15, OR5T1, P2RX1, P2RX5, PACS2, PAEP, PAFAH1B1, PAG1, PAX8, PDGFA, PDK1, PDK3, PDK4, PI15, PITPNB, PKD1, PKHD1, PKMYT1, PLBD1, PLCB1, PLXNA4, PLXNB1, PNPLA4, POLR2D, POLR2F, POLR2H, POLR2L, POU2F2, PPARG, PPT1, PRDM15, PRDX2, PRG2, PRKACA, PRKAR2B, PRKCB, PRKCD, PRKCE, PRPF3, PSEN2, PSMA3, PSMD1, PSRC1, PTGFR, RAB11A, RAB11FIP1, RAB7A, RAP1GAP, RARA, RARG, RBBP7, RC3H2, RFC2, RIMS2, RNF216, RPLP1, RPS25, RPS6KA5, RRM2, RRP9, RRS1, RTL10, RTN4, RYR2, SCGB2A2, SCNN1A, SCUBE1, SCX, SEH1L, SEMA5A, SEMA7A, SENP1, SENP2, SHLD2, SIPA1L1, SIRT1, SLC24A2, SLC24A3, SLC2A2, SLC7A5, SMAD2, SMAD5, SMARCA4, SNCA, SNRPD2, SNX5, SOCS2, SOD2, SPARC, SPDEF, SPTBN4, SRD5A3, SRF, SRGAP2, ST18, STAT3, STING1, STK11, STXBP1, SVIP, SYT4, TAF7, TAOK1, TAS2R38, TCF12, TGFB1, TGFB3, THRB, TK2, TM7SF3, TNFRSF18, TRIL, TRIM44, TRIM46, TRIP13, TRPC5, TRPM2, TRPM4, TSG101, TSPAN8, TWIST1, UBAP1, UBE2K, UBE2Z, UBR4, UFD1, USP9X, VAMP2, VEGFD, VNN1, VPS28, VRK1, WNT11, WNT4, YES1, YOD1, ZBTB20, ZSWIM6
Column: bt-30-1-98-supple2.xlsx-GO_BP-Unnamed_439

Genes (299): AACS, ACAT2, ADCY10, ADPGK, AMBP, ANG, ANKRD27, ANXA2, AP3D1, APOBR, ARFIP2, ARHGEF5, ARID4A, ARIH1, ARL2BP, ASGR2, ASL, ASPA, ATP6V1C2, ATXN3L, AZU1, BAIAP3, BCL2, BMP6, BPIFA1, CALM2, CAMK2N1, CAMTA1, CAPG, CAPRIN2, CASTOR2, CAV1, CCL2, CCL21, CD274, CD38, CD86, CDC42, CDH20, CDK5R1, CDK5RAP3, CFAP43, CHIA, COL14A1, CRBN, CRTC1, CUL4A, CXCL12, CXCL5, CXCL8, CXCR2, CYRIB, DGKI, DOCK8, DYSF, EFR3A, EIF2AK3, EIF2B4, EMSY, ENPP1, ETAA1, EXOSC7, FAM111A, FBXO5, FIGN, FLT3LG, FOXB1, FXN, FZD5, GAB1, GALR2, GCLM, GLB1, GLI3, GM2A, GPR17, GPRC5B, HERC1, HERPUD1, HIKESHI, HLA-DRA, HMBS, HRAS, HRG, HSPA1A, HTR2C, HTRA2, ID1, ID2, IDE, IFI16, IFRD1, IFT172, IFT57, IGFBP3, IL12A, IL26, IL36R, ILK, INHBA, IRAK1, IRF2BP1, ITGA2, IWS1, JUND, KANK1, KCNA1, KCNJ8, KCNK13, KRT36, LAMB1, LAX1, LBP, LDHA, LGALS9, LHX8, LIF, LINGO1, LPCAT1, LRRC4C, LRRTM2, LY6G6F, MAIP1, MAJIN, MAOB, MAP3K20, MAP4K3, MAPKAP1, MARK3, MAX, MCF2L, MDM2, MED1, MEIS1, MGAT3, MGST1, MICALL2, MOS, MPIG6B, MPO, MSTN, MT3, MYH10, MYH13, MYO6, MZT1, NDE1, NEDD4, NHERF1, NOS1AP, NOSIP, NPM1, NR4A3, NRP1, NTSR1, OC90, ODF2L, OR11A1, OR2B6, OR2G2, OR5K3, P2RX3, P2RX7, PAFAH1B1, PAGR1, PAK5, PARP11, PARP14, PCID2, PDGFB, PDK2, PDPK1, PFKFB2, PFN3, PICALM, PIP5K1C, PJA2, PKP1, PLA2G3, PLCL2, PML, POLR2E, POLR2G, POLR2I, POR, POU4F2, PPFIA3, PRCP, PRDM12, PRKCD, PRKCG, PRKCH, PSMA4, PSMD2, PTAFR, PTGIR, PTH1R, PTN, PTPN11, PTPN3, RAB11FIP5, RAB1A, RAB41, RADIL, RARB, RARRES2, RARS2, RASA3, RBBP8, RC3H2, RECQL5, REG3A, RELA, RFC3, RGN, RIOK2, RNF111, RPA4, RPLP2, RPS26, RRP1, RTN4RL2, RYR3, SCNN1B, SDC4, SFRP1, SHLD2, SIK2, SLC11A2, SLC39A6, SLC3A1, SLC44A1, SLC45A3, SLC7A8, SLC8B1, SMAD3, SMARCC1, SNAP23, SNAP29, SNRPD3, SNTA1, SOCS6, SORD, SOX17, SOX9, SPAG8, SPEM1, SRGAP2, SRGN, SRI, ST14, STAB2, STARD13, STARD7, STAT6, STC2, STN1, STX18, STX4, STXBP2, SYCE1, SYT5, TARBP2, TARDBP, TCL1A, TEC, TGFB1, TGFBR1, TICRR, TKFC, TKT, TLR3, TMEM100, TMEM129, TMEM179B, TMF1, TNFAIP8, TREM2, TRIM54, TRIM58, TRIM59, TRPC6, TRPM7, TRPS1, TSPO, TUBA1A, UGGT1, ULBP2, USP14, USP24, VXN, WEE1, WNT2B, XIAP, XPO6, ZAP70, ZMYND8, ZNF703, ZNF830
Column: bt-30-1-98-supple2.xlsx-GO_BP-Unnamed_440

Genes (307): ABCA4, ABCC6, ACOX2, ACVR1B, ADIPOQ, AGO2, AJUBA, ANGPTL4, ANKRD1, APBB1, APOBEC1, APP, APPL1, AQP1, ARHGAP17, ARPIN, ASB1, ATP13A3, ATP2B1, ATP2B4, ATP6V0B, ATR, ATXN3, BAG5, BARHL2, BCAS3, BID, BIRC2, BMP10, BORA, BRD4, BRK1, C1GALT1, CACNA1F, CADPS2, CAPZA1, CASP3, CCDC28B, CCDC88B, CCL24, CCL3L3, CCR2, CD200, CD22, CD83, CEP63, CHPT1, CHRNA9, CNOT1, CNOT9, CORO1B, CXCR1, CXCR2, CYFIP1, DAZ3, DAZ4, DDRGK1, DEGS1, DMRTA1, DND1, DOK4, DRC4, DUSP22, EIF2B2, ENC1, ESRP2, FBXW7, FEM1A, FLNA, FLNB, FLT3LG, FOLH1, FPR1, FSHB, FUZ, GAB1, GABPA, GAPDHS, GHRL, GKAP1, GM2A, GMFB, GNAS, GPATCH3, GPS1, GTPBP10, GTSE1, GZMA, H1-1, H3C7, HAMP, HAUS2, HDAC4, HLA-DRB1, HRG, HSPA8, HSPB1, HTR3A, ID2, IGF1, IGFBP5, IGL, IL12B, IL27RA, INHA, INHBB, INS, IRS1, IRX3, JAGN1, JUP, KALRN, KCNA2, KCNK12, KCNK2, KCTD9, KDM4E, KDM5A, KIDINS220, KIF3B, KMO, LCK, LDLR, LFNG, LIF, LIMS1, LIPA, LNPK, LY96, M6PR, MADCAM1, MAPK1, MAU2, MB, MDK, MEF2C, MEIS2, METRNL, MGST2, MIA3, MKS1, MNAT1, MPC2, MPI, MPST, MRPL48, MRPL49, MSH6, MT3, MTERF1, MTM1, MTMR6, MTSS2, MYLK, MYOM1, MYRIP, NALCN, NAPA, NCR1, NDEL1, NEDD4, NEIL1, NF1, NIPBL, NPAS4, NR1H4, NR2E1, NTN4, NTRK1, NUP43, OPN4, OR10H3, OR1J4, OR2C3, OR5K4, OTUD5, P2RX4, P2RY1, PAF1, PAFAH1B2, PARL, PAX2, PDGFRA, PDPK1, PECAM1, PER2, PFKL, PKIA, PLA2G3, PLCB1, PLK1, PLPPR3, PLXNB2, PMP22, POLR2F, POLR2H, POLR2J, POMC, POU1F1, PPARA, PPBP, PPID, PPM1E, PPP1R11, PPP2R3C, PRAM1, PRDM1, PRDM6, PRDX5, PRKCD, PRKCE, PRKCG, PRKCH, PRKCI, PRMT1, PSMA5, PSMD3, PTEN, PTH, PTPN22, PTPN6, PTTG1, PYDC1, RAB11FIP1, RAB3A, RB1, RBL1, RC3H2, RET, RFC4, RGN, RGS9, RHOQ, RIPOR1, RNF115, RPE65, RPS2, RPS27, S100A1, SCAF11, SCNN1D, SEBOX, SEC62, SFRP2, SH3BGRL3, SHTN1, SIRT1, SLC12A5, SLC16A1, SLC39A5, SLC3A2, SLFN14, SLITRK5, SMAD1, SMAD4, SMURF1, SMYD2, SNRPE, SOD1, SOSTDC1, SP1, SPAM1, SPHK1, SPOCK2, SRCIN1, SRF, SRI, STXBP3, SYNGAP1, TAF9, TAT, TBC1D1, TBC1D10C, TBXA2R, TECR, TFPI, TGFBR2, THBS1, TMSB4X, TNFSF11, TNP1, TRADD, TRAK2, TRIM2, TRIM27, TSC1, TSPO, TXLNG, UBAP1, UBE2B, UBR5, UFL1, ULBP1, UNC13C, USH2A, USP1, USP13, VNN1, VSIG1, WNT4, WNT7A, WNT9B, WWC1, XCL1, ZFP36L1, ZNF658, ZSWIM5
Column: bt-30-1-98-supple2.xlsx-GO_BP-Unnamed_441

Genes (307): AACS, AAK1, ABCC1, ABRAXAS2, ACTC1, ACTN2, ACTR3B, ADAM9, ADGRE5, ADIPOQ, AIM2, AKAP1, AKIRIN2, ALKBH8, ANAPC2, ANKRD17, ANO9, ANXA1, APOE, APP, AQP1, AQP2, AR, ARHGDIG, ARHGEF12, ARRB1, ARRB2, ATG16L2, ATP1A1, ATP4A, ATXN7L3, B2M, BAAT, BANK1, BCL10, BFAR, BID, BIRC3, BIRC5, BOD1, BPGM, BRAF, BRINP2, BRMS1, BST1, C9, CACNA1I, CACNB3, CALCA, CAMK2A, CAMK2N2, CAMTA1, CAPZA2, CCDC39, CD27, CD28, CD34, CD84, CDH23, CDK5R1, CDT1, CEP70, CFAP100, CHAMP1, CLRN1, CLSPN, CPLANE2, CPNE1, CPNE5, CTSA, CX3CL1, CXCL10, CXCL17, CXCR3, CXXC4, DAZ2, DELE1, EIF2B5, EIF3L, ENAH, EPS8L3, EPX, ERLEC1, EXOC4, FBXL7, FBXW11, FERRY3, FGF23, FLRT3, FPR2, FRRS1, GABRA1, GAS6, GATA1, GATAD2A, GBX2, GDNF, GDPD2, GLG1, GNA15, GNB3, GNRH1, GPD1L, GPRC5B, GPS2, HARS2, HECW2, HES1, HIVEP3, HLA-DRB3, HMGCLL1, HPX, HSF1, IFI27, IGLL1, IGSF22, IHH, IKBKG, IL13, IL17RB, IL23A, IL9, INHBA, INSM1, IRX1, ITGB1BP1, ITPR3, JAM3, KCNA2, KCNA3, KCNH1, KCNQ1, KDM3A, KIR2DL4, KMO, LARS1, LCP2, LEP, LHX1, LIN7A, LOC102724971, LOX, MACF1, MACROH2A1, MAP9, MAPK3, MARVELD3, MBP, MC4R, MDM2, MEIS1, MEOX1, MICB, MIDN, MOG, MOV10, MPP1, MRE11, MRPS23, MSGN1, MSL1, MSTO1, MTMR7, MTNR1B, MUSK, MYH14, MYO1C, MYRIP, NALCN, NCSTN, NFATC1, NLRP2, NOC2L, NOP14, NR5A2, NSF, NTRK2, OR10G3, OR2M4, OR5V1, OR6C65, P2RX5, P2RY4, PAFAH1B2, PAFAH1B3, PANX1, PAX6, PCBD2, PCID2, PCSK9, PFKM, PGAP1, PGLYRP1, PHB1, PHLPP1, PIF1, PLCB1, PLEKHA1, PLS1, PLXNB2, POLR2G, POLR2H, POLR2I, POLR2K, PPARA, PPARD, PPP1R9A, PRDX2, PRKCQ, PRTFDC1, PSENEN, PSMA6, PSMD10, PTCHD3, PTGES, PTGS2, PTPN12, PTPN23, QPRT, RAB11FIP5, RAB3B, RBL2, RBM22, RFC5, RGS2, RILPL1, RIPPLY3, RPS27A, RPS3, S100B, SCN1A, SCNN1G, SEC14L1, SELENOS, SELENOT, SEMA4C, SERPINA10, SERPINE2, SERPINF1, SFRP4, SGIP1, SHANK3, SHH, SHLD2, SLC24A3, SLC25A18, SLC44A4, SLC4A1, SLC7A8, SLIT2, SMAD2, SMARCD1, SMC6, SMO, SNRNP200, SNRPF, SOD2, SPARC, SPSB4, SRGAP2, STIM2, STK3, SUMO2, SYNE2, SYNJ2BP, TCF7L2, TENT5A, TESK1, TGFB1, THBS1, THPO, TIAM1, TM4SF1, TMF1, TNFAIP3, TNFSF11, TNP2, TOLLIP, TP53INP1, TP63, TPCN1, TPI1, TRIM8, TRIP12, TRPM2, TRPM4, TRPV4, TWSG1, UBE2V2, UCHL1, UQCRQ, UVRAG, VDR, VPS4A, VWA2, WNT9B, WRN, WWTR1, YTHDC1, ZBP1, ZBTB20, ZC3H8, ZFP36L1, ZMIZ1, ZNF335, ZNF830, ZSWIM6
Column: bt-30-1-98-supple2.xlsx-GO_BP-Unnamed_442

Genes (307): ABO, ADGRB3, ADIPOQ, ADNP, AGMO, ALG11, ANGPT1, ANLN, AP3D1, APLP2, APPL1, AQP3, AREG, ARHGAP10, ARHGEF10L, ARHGEF7, ARRB2, ARSA, ASH2L, ASNS, ASNSD1, ATF4, ATMIN, ATP1A2, ATP2B2, ATP4B, ATP6V1G2, ATXN3L, AVPI1, BAD, BARHL2, BIN3, BIRC2, BLM, BRSK2, BTK, CACNA1H, CACNA1I, CADM1, CALM1, CAMK1, CAPN7, CASS4, CAV1, CC2D1A, CCDC68, CCND1, CD177, CD28, CD84, CDC34, CDT1, CEP68, CHD7, CLDN15, CLIC4, CLOCK, COLEC12, CORO1C, CX3CL1, CXCL12, CXCR2, DAAM2, DDIT4, DDX21, DGKI, DNAAF2, DNAAF3, DNAJB1, DOCK8, DPH6, DRC4, DUOX2, DYSF, ECPAS, EEF2K, EIF2AK4, EMC10, ERC2, F11R, FEZF2, FGF23, FIGLA, FLRT2, FLT4, FNBP1L, FNTA, FOXN1, FTH1, GABRA5, GALR2, GAS2L3, GAS6, GATA2, GFI1, GHRL, GLP1R, GNAI2, GP1BA, GPC3, GPX1, GTF3C4, HAAO, HACD3, HAUS3, HCK, HLA-DRB4, HNRNPLL, HRC, HS3ST6, HSPA13, HSPA1A, HYAL2, ID3, IGFBP5, IHO1, IKBKB, IL10, IL13, IL2, IL20RB, IL27RA, INHBB, INPP5J, INS, INSR, ITGA1, JPH1, KCNA1, KCNA4, KCNK18, KDM1A, KDR, KIR3DL1, KLHL20, KLHL24, LAX1, LEF1, LHCGR, LHX6, LIF, LMTK2, LOXL2, LPIN1, LRP1, LRRC4C, MAP6D1, MBIP, MDK, MDN1, MED25, MEF2A, MEF2C, MELTF, MFNG, MIF, MILR1, MPST, MRPL47, MSH2, MST1, MTA2, MTMR4, MUC21, MYB, MYC, MYO18A, NANOS3, NDEL1, NDFIP1, NFATC2, NLRP2, NR0B2, NR2C2, NRXN1, NSD2, NTRK3, NUP210, OR10G2, OR2B2, OR2L2, OR6C68, P2RX7, P2RY6, PAFAH1B3, PALB2, PARVA, PCSK9, PDK3, PDSS2, PFN2, PHLPP1, PICALM, PIK3CB, PKN1, PLA2G10, PNKD, POGLUT1, POLR2I, POLR2L, POLR3K, POU2F1, PPARD, PPARG, PPHLN1, PPIA, PPP1R13B, PRCP, PRDM9, PRDX2, PRDX6, PRKACA, PRKCE, PRKD1, PRKD2, PRKDC, PSMA7, PTCD2, PTCH1, PTGER4, PTH1R, PTK2, PTK6, PTPN11, PTPN22, PTPN23, PTPN6, PTPRS, PVRIG, RAB5A, RBM4, RECQL5, RET, RGS3, RIC3, RIF1, ROBO1, ROCK2, RPS28, RPS3A, RTP4, RUVBL1, SAMHD1, SCEL, SCN1B, SELENOP, SELENOS, SELP, SERPINB8, SERPIND1, SFRP5, SGMS1, SH3BP5, SLC25A12, SLC26A4, SLC35A3, SLC4A2, SLFN11, SLIT2, SMAD1, SMAD3, SMAD7, SMO, SNAP25, SNRPG, SOD1, SPEM1, SPN, SRC, STAC, STBD1, STK3, STK4, STK40, SURF4, SUSD2, SYBU, SYT3, TARM1, TBC1D26, TCTN1, TERB1, TERF2IP, TERT, TFAP4, TGFB2, TIAM1, TIMP2, TNF, TNFSF15, TP53, TP53I3, TSC1, TYMS, UFD1, UGDH, VCP, VEGFA, VPS35, WAC, WASF1, WNT10A, WNT4, WWC1, XBP1, ZC3H12A, ZNF16
Column: bt-30-1-98-supple2.xlsx-GO_BP-Unnamed_443

Genes (304): ABCB11, ABHD17A, ABITRAM, ABL1, ABLIM1, ADNP, ANAPC1, APOA1, APOE, AQP3, ARHGAP28, ARHGEF18, ARPC5L, ARRB1, ASCL1, ASPA, ATG5, ATP13A2, ATP1A3, ATP2B3, ATP5PF, ATP6V0D2, ATP6V0E1, ATRX, AURKA, BABAM2, BAG6, BAK1, BAX, BCL2, BCOR, BIK, BOD1, BOP1, BRAF, BST2, C1QBP, CACNA1G, CACNA1H, CALCB, CAMKMT, CAPZA1, CAPZB, CASP8AP2, CBLC, CCNB3, CD36, CDK1, CFLAR, CILK1, CLIC4, CMTM6, CPAP, CRIM1, CRTAC1, CTC1, CXCL10, CXCL9, DACT1, DAZ4, DICER1, DOC2B, EDEM2, EIF3A, EIF3E, EPPIN, EPS8L3, ERBIN, FAT4, FBXL12, FBXW11, FDXACB1, FGFRL1, FLRT1, FLT4, FOLH1, FOLR1, FOLR2, GABRB1, GALNTL6, GAPDH, GAS6, GATA1, GATA3, GCLC, GCNT1, GHRL, GLB1, GLRA1, GNAI3, GPC1, GPI, GPR68, GRAP2, GRB2, H1-7, HAP1, HCLS1, HKDC1, HLA-DRB5, HRG, HSF1, HSPA1B, HTT, IBTK, ID4, IFNB1, IL17RA, IL1B, IL1RAP, IL6, IL9R, ILK, IMMP2L, INAVA, INHBC, INSIG1, INSYN2A, IRF1, ITGA3, ITGB1BP1, KCNA2, KCNA5, KIT, KITLG, KNDC1, KREMEN1, KRT1, LBR, LDB1, LGALS3, LIME1, LMAN1, LOXL3, LPL, LPXN, LRP1, LSM14A, MAGEA2, MAL, MAN1C1, MAPK8, MAPK8IP1, MASP1, MAVS, MCU, MDM2, MED1, MEF2C, MEIOC, MOV10L1, MRPS33, MST1R, MUC1, MYCL, MYH10, MYO5A, NEDD4, NELFCD, NFATC3, NLE1, NPNT, NR2C1, NR2F2, NRXN2, NUFIP1, NUMA1, OPA1, OR10H2, OR12D3, OR2K2, OSTN, P2RY6, PACSIN1, PAK1, PARP14, PBK, PCK1, PDGFRB, PELI1, PEX5L, PGC, PIEZO2, PIK3CA, PIK3CG, PLA2G4C, PLIN5, PLK1, PLVAP, POLR2H, POLR2J, PPARA, PPARG, PPP2R1A, PPP3CA, PRDX2, PRDX6, PRKACA, PRKACB, PRKCA, PRKCI, PRKCZ, PRKG1, PROK2, PSMB1, PSMD7, PTEN, PTGS2, PTK7, PTTG1, PTX3, PYGO1, RAB11A, RAB6A, RASSF7, RBP4, RFTN1, RGS4, RHOJ, RIC8B, RNASE2, RNF19A, ROBO2, RPS29, RPS4X, RTN4RL2, SALL3, SAMSN1, SART1, SATB2, SAXO2, SCGB2A1, SCN2B, SCRIB, SECTM1, SEM1, SEMA4G, SEMG1, SERPINF1, SESN2, SETX, SHOX2, SHTN1, SIN3A, SKIC8, SLC12A5, SLC15A5, SLC44A2, SLC6A19, SLC6A3, SMAD2, SMAD4, SNAI3, SNCG, SNRPN, SOAT2, SOCS6, SOS1, SOX9, SPX, SRC, SRI, SRSF11, STAB2, STIM1, STK4, STRA6, STS, SYCP3, SYNJ1, SYNPO2L, SYT11, TADA2B, TAFA3, TBCK, TBXT, TF, TGFB3, TH, TICAM2, TIMP2, TLR3, TMEM102, TOPAZ1, TP53BP2, TSNAX, UCK2, UGGT1, UNC93B1, UTP3, VASP, VDAC1, VDAC2, VEGFC, VIM, VPS13A, VPS35, WNK4, WNT1, WNT3A, ZBTB16, ZFP36, ZNF385A, ZW10
Column: bt-30-1-98-supple2.xlsx-GO_BP-Unnamed_444

Genes (302): ACP3, ACSF2, ACSS1, ACVR1B, AKAP8L, AKR1C3, AMTN, AOC1, APOA2, APOH, ARHGAP18, ARHGEF5, ARRB2, ASCL1, ASCL2, ATF4, ATG14, ATMIN, ATP12A, ATP5F1A, ATP6V0A1, ATP6V1A, ATP6V1C2, AVPR1A, AXL, BBS2, BCL2, BCL2L1, BIRC3, BLM, BUB3, CACNA1G, CAMK2G, CAPZA2, CASP4, CATSPER4, CCNB1, CD244, CD36, CD80, CD99L2, CDC50A, CDK5RAP1, CEP68, CEP76, CHCHD3, CHD7, CHMP5, CITED1, CLCF1, CLIP1, CLIP3, CMTR1, COX8C, CPNE5, CPTP, CRYZL1, CTDP1, CTDSP1, CUX2, CXCL10, DCAF16, DGCR8, DOC2A, DOLPP1, EDEM2, EFTUD2, EIF3B, EIF3E, EIF6, ELOVL2, ERMN, ESPN, EZR, FBLL1, FBXO2, FGD3, FLRT3, FTL, FZD3, FZR1, GABRB1, GABRB2, GATA2, GATM, GCAT, GCNT2, GET4, GLRA2, GMFG, GMIP, GNAO1, GOPC, GPER1, GPLD1, GRB10, H3C15, HAMP, HAP1, HDAC1, HLA-E, HSPA1L, HTT, IFRD1, IL10, IL12A, IL18, IL1B, IL2, ILK, INO80, INS, INSR, INSRR, INTS4, IRF6, ITGA5, KANK2, KCNA6, KCNC1, KCND2, KCNK17, KCTD17, KLF4, KLHL15, KLRC2, KNL1, KRT1, KRT8, LAMA1, LDHA, LGALS9, LMNA, LRP1, LRP2, LRRC7, LTF, MACF1, MAG, MAP1S, MAP3K1, MAP4K2, MAPK1, MAPK9, MAPKAPK5, MCIDAS, MDM2, ME1, MECP2, MED1, MELK, MESD, MINAR1, MINK1, MITF, MKKS, MLC1, MT3, MTHFD2L, MTOR, MYB, MYO5A, MYOCD, NCAPH, NCOA1, NDRG3, NFATC4, NFE2L2, NFKBID, NHEJ1, NOA1, NR2C2, NTSR1, NUP62, ODAM, OPRD1, OR1D4, OTOF, OTUD4, PAM, PANK2, PARN, PCDHB5, PGF, PGLYRP1, PICALM, PIK3C3, PIK3CB, PIK3R2, PIRT, PITPNM1, PKN2, PLOD3, PNKD, POFUT1, POLR1C, POLR2I, POLR2K, POU1F1, PPARG, PPP3CB, PRKAR1B, PRKCA, PRKCQ, PRKDC, PRKN, PRMT2, PROK2, PSMB1, PSMB2, RCC2, RCHY1, RILP, RNF115, RNF125, ROBO1, ROCK1, RPS4Y1, RPS7, RPTOR, RSPO2, RTP4, RTRAF, SCGB2A2, SCN4A, SDC1, SEMA5A, SEMG2, SFRP2, SIRT1, SIRT4, SIX3, SLC44A2, SLC5A5, SMAD3, SMPDL3B, SON, SOX10, SOX17, SOX4, SPAG16, SPAST, SPATA6, SPHK1, SPTBN4, SREBF1, SSH2, STAP1, STAT3, STIL, STIM2, STX19, STXBP3, STYX, SULT1A4, SYT7, TAL1, TBC1D12, TBC1D23, TBX21, TBXT, TFAP2A, TGFB1, TGFBR1, TLR10, TLR2, TLR3, TLR4, TMBIM6, TMPRSS15, TNFRSF11A, TNFRSF21, TNKS2, TP73, TRIM25, TRIM67, TSPY1, TTLL6, TUBB1, TWIST1, UBE4A, UFL1, ULK1, UMPS, VAMP2, VARS2, VCP, VIL1, VLDLR, VPS4B, VTCN1, WDPCP, WDR62, WIPI2, WNT1, WNT5A, XIAP, ZFHX3, ZMIZ1, ZNF207, ZNF385A, ZNF598
Column: bt-30-1-98-supple2.xlsx-GO_BP-Unnamed_445

Genes (300): ABCB11, ABCC8, ABL1, ACTN3, ACTR5, ACVR1B, ADGRA2, ADGRB3, ANG, ANO9, ANXA1, APOBEC1, APOM, APP, APPL1, AQP4, AR, ARC, ARHGAP29, ARL2, ARL8B, ASPA, ATAD1, ATAT1, ATF1, ATP1A4, ATP2B4, ATP5F1B, ATP6V1B1, ATRAID, AURKB, AXL, BAD, BAP1, BBS4, BCOR, BPNT2, BRIP1, BRS3, BTNL8, C1QA, CABYR, CACNB3, CALCR, CALM1, CALM3, CAMTA1, CAPZB, CD2, CD40, CD86, CDK5RAP1, CEACAM6, CEMIP, CER1, CHFR, CNOT9, CNTN6, CRLF2, DDX4, DGAT2, DLL4, DNAJC2, DOK3, DOK5, EIF3C, ERLEC1, EVI5, EXOC1, FASTKD2, FBRS, FBXL7, FBXO44, FLOT2, FLRT2, FMR1, GABRB2, GABRB3, GAPDH, GATA2, GATA3, GBA1, GLDC, GNA11, GNAQ, GPER1, GPR18, GRB14, GRHL2, GUCA1C, HAP1, HCN3, HDAC8, HIF1AN, HLA-F, HSP90AA1, HSP90B1, HSPA2, HSPA5, IFNL2, IFT54, IGF2, IL10RA, IL12B, IL18R1, IL33, IL36RN, IL6, INO80, INSIG1, INSM1, INSR, INSRR, IRAK1, IRS2, ISG20, ITGAV, ITGB1, JAK2, JAM3, JMJD6, JPH2, KANK2, KCNC2, KCNE1, KLRD1, LACRT, LAMTOR1, LAMTOR2, LDB2, LDHB, LIMD1, LIMK1, LMO3, LRP2, LRP6, LYN, LYPD5, MACC1, MACROH2A1, MADD, MAP1B, MAP1S, MAP2K6, MAP3K3, MAPK1, MAPK3, MBP, MDM4, MED1, MEF2C, MGMT, MGST2, MLF1, MME, MT3, MTCP1, MYBL1, MYRF, NCKAP1L, NCS1, NDUFS7, NFE2L2, NFKBIA, NOLC1, NPHP4, NR3C2, NUBP1, NXN, OPRK1, OR11H12, OR1A1, OR1D4, OR2B8, OTUD3, OXSR1, PARD6A, PARN, PARP9, PAX5, PAXBP1, PCK2, PDC, PDK4, PIGZ, PIK3CG, PIK3R5, PIN1, PLA2G1B, PLA2G6, PLEKHG6, PNPLA4, POLR2J, POLR2L, POTEE, PPIG, PPM1A, PPP1R15A, PRKAG3, PRKAR2B, PRMT1, PSMB3, PSMD11, PTAFR, PTEN, PTPN11, PTPN6, PTPRC, PYDC1, QPRT, RAB27A, RAD9A, RBMY1B, RELL2, REN, REST, RFPL1, RGS17, RHOA, RIOK1, RNF111, ROBO1, RPL13A, RPL5, RPLP1, RPS5, RREB1, RRP1B, RRP8, RTP4, RWDD3, S100A10, SATB2, SCARF1, SCN4B, SCRIB, SDC4, SEMA6A, SERPINE2, SGK1, SHROOM4, SIGLEC15, SIRPG, SIRT1, SIX1, SKP1, SLC17A8, SLC25A33, SLC6A1, SLIT2, SLITRK6, SMAD4, SPATA31A3, SPP1, SPTBN1, SREBF1, SSH3, STAT1, STAT5A, STMN4, STXBP4, SUFU, SUMO1, SUSD4, SYTL4, TAF1, TBX1, TERT, TFF1, TGFB2, TGFBR2, TLR4, TMC3, TMEM150C, TMEM231, TMPRSS4, TNF, TNFSF18, TNKS2, TPR, TRIM44, TRPM4, TRPV1, TUBB2B, UBASH3B, UBQLN4, UPP1, VAMP7, VRK1, VTA1, WASF1, WDR48, WFS1, WNT2, WNT3A, WNT5B, WNT7A, WRAP73, ZDHHC21, ZNFX1
Column: bt-30-1-98-supple2.xlsx-GO_BP-Unnamed_446

Paper: PMC8724844 (part 100 of 138)
